Source: Rummagene, which extracts columns of genes from supplementary tables. Genes are given as human symbols even where the study used another organism, and not in the table's order.

Genes (91): PIGU CARMIL2 ZNF101 JADE2 NEK4 XRCC3 HSD11B2 ITGAL GGT7 PLCG1 MVP PHF7 ALDOA DDX19A RGS17 PEAK1 DOC2A HS6ST3 SLC4A1 GIPR RPS6KA5 PARD3 GSS RANBP10 MRAS ATXN2L ARL15 GNL3 CENPT ACHE RAB29 RORB MAP2K5 UBAP2 ETFB PRRT2 ANKRD36 MSRA GLT8D1 TP53INP2 LRRC36 AMN MAP1LC3A PAGR1 NRXN3 MST1R PPIL2 CDKN2C TAOK2 WBP1L PTPRN2 RPGRIP1L OASL SIGLECL1 FAF1 LMBR1L KCTD13 ITIH3 MAPK1 INO80E GOLGA3 CUX2 SFMBT1 TUBA1A TUBA1B STAB1 GMIP RTN4 UBE3C PSMB10 ITIH1 RANBP1 NCOA6 ZNF839 BLMH TMEM219 DNAJC11 ZDHHC1 SPCS1 QKI NKAPL SNX19 TUBA1C SPHKAP PHF13 SLC4A10 DRD2 NT5DC2 PBRM1 ATP6V0D1 UQCC5
Column: 41398_2019_652_MOESM5_ESM.docx-0-
Caption: was 2.86-fold higher than expected based on results of the hypergeometric test (p = 9.**4**)  Supplementary Table 4

Genes (372): ZNF276 SPATA20 RSPH3 EDEM2 TMEM219 PTPRE SPRED1 FASTKD4 MVP FEZF1 HNF1A CARMIL2 FNDC5 MRTFA DPM2 TENT5A ATXN7L1 NT5DC2 CEP295 YIPF4 TCF25 GLT8D1 CTTNBP2 NSUN3 SLC35C1 MFAP3L UQCR10 HAGH CCT2 MYH7B DNAJC11 TOB1 C1orf185 MKRN2 ZNF236 SLC39A1 COQ5 PBRM1 CLCN6 PACS1 TUBA1C ADAM32 TSPAN15 FAM135B TUBA1B PSMD6 ALAS1 ACADM CRIP3 HMCES KCNG1 OGDH PROS1 QKI PARD3 MTMR3 VPS4A COMMD5 RAB29 NRXN3 HS3ST6 PLXNA4 RNF10 SLC4A10 ESF1 HAS3 TMEM81 GAPDH ALDOA ISLR POP5 ZSCAN12 RILPL2 GOSR1 ENTREP1 RANBP10 EPPIN-WFDC6 GARNL3 PIGU PDLIM2 SYT4 RANBP1 THADA HOXC4 VSTM5 PAGR1 HSD11B2 CREBZF RTN4 XRCC3 FAM133B SLC22A7 PNMA8B AADAT PTPRN2 COPG1 DRD2 ITCH ADAMTS6 STAB1 SETBP1 XPNPEP1 GFI1B ITIH3 AMN SYT7 SUMO2 CKLF ITIH1 CCAR2 KLC2 PABPC4 NCAN ESCO2 ZNF799 NEK4 CHCHD3 DOC2A PEAK1 TMEM151A ATXN7 PKD2L1 NCOA6 NF2 ZFYVE19 LMBR1L PRRT2 CRY2 ELP6 ZNF132 GPSM1 TSEN2 PKNOX1 HPGDS FABP4 ACHE CUX2 ABCB5 TMEM126B LMBR1 UBAP2 COG8 OASL PHF7 TOPAZ1 CCDC25 CRHR2 MRAS SETD2 MYRF SPCS1 RCBTB1 ASH1L HORMAD2 PMFBP1 GIT1 GSS ZHX3 CAVIN1 CWF19L1 TLR9 MTUS1 KCTD13 MXI1 CIP2A CENPT RAF1 LCAT MYO18A ADAMTSL3 FCHO2 ZDHHC1 RFT1 TAOK2 JADE2 VPS9D1 EXTL1 SFPQ NOSTRIN FRAT1 CLVS2 SCAP SLCO4C1 CAMKK2 ATXN2L STARD3 C15orf62 ASIC4 GOLGA3 ASCC2 DCBLD1 NECAP1 DNAJC17 CACYBP NOSIP FADS1 PROZ TUBA1A GIPR TMEM258 ZSCAN31 RGS12 MAP1LC3B MGAT4A MAP2K5 MAN1C1 FDPS EDC4 GABARAP NUS1 EEIG1 BIRC6 RICTOR SACK1E KIF9 ZNF250 BIN3 LUC7L2 FN1 PPP4R3A PHF13 ZNF7 ZNF839 NBEAL2 SMARCAD1 AQP6 EEF1AKMT2 RGS17 ZSCAN23 BRAF PROX1 ZNF101 CHST1 GGT7 MAPK1 SPC25 GNL3 ABTB3 OR10A3 SSR1 GOPC TMED6 ZNF318 FAF1 RPGRIP1L SLC4A1 BMPR1B TCAP ZNF544 SF3B2 NIP7 MSH4 IL34 H1-10 DVL2 KLHL18 INO80E FMC1-LUC7L2 PRRG2 GMIP FEN1 KNL1 TRPC4AP ARID2 TPP2 CENPU MAP6 ERBB2 WFIKKN2 ANKRD36 ZDHHC8 GDAP1 SNTB1 COX7A1 MST1R SPHKAP SPG7 FANCA MACF1 ARL15 SLA2 SETD1B RAP1GAP OMP C8orf58 RPS6KA5 CSDE1 DLG4 ZNF34 DYNLRB1 CDKN2C ELSPBP1 RORB CCDC12 GRIN2A RAB1B MUS81 EHD4 MKRN2OS MAPK10 MSANTD1 CYBRD1 UBE3C DYNLL1 TOP1 FADS3 TMC5 IFFO1 PPIL2 VXN GLI2 CCND2 KY TRABD2A SFMBT1 BCL6 SLC12A4 ECT2 NAPA BCAS1 PGAP3 ADHFE1 UQCC5 PTPN23 ZNF584 NKAPL TCF12 SIGLECL1 RASGRP1 PSMB10 CFL1 CATSPER1 HS6ST3 MTRFR PRR12 PITPNM2 SCUBE2 NRAS SCAF11 EZH2 ACADVL WBP1L MACROD2 WDR82 NDST3 SNTB2 LRP5 SNX19 OCIAD2 ITGAL TP53I13 MITF DDX19A MRPS30 MAP1LC3A MSI1 LRRC36 UTP4 GALNT6 SLC16A10 CA10 MSRA SEMA3G TP53INP2 ZMIZ1 KDSR ETFB HLF FADS2 BLMH PLCG1 ATP6V0D1
Column: 41398_2019_652_MOESM4_ESM.docx-0-
Caption: of the hypergeometric test (p = 9.4E−12, Supplementary Table 2). Regarding BD and T2D, **3**  Supplementary Table 3

Paper: PMC6872724
